Paper: PMC8640014
Gene lists read by software from the paper's tables and supplementary files (Rummagene). Names were converted to human gene symbols, whatever the organism studied; row order is not kept.

Column: 41467_2021_26840_MOESM7_ESM.xlsx-FIgure1-g-Unnamed_1
Genes (794): ANO4, DMBT1, ADAMTS9, BOD1L1, CHD7, SENP7, IGSF10, MGAM, PTK7, WDFY3, GAD2, ITIH2, MUC17, DOP1A, STAT4, KCNH7, ZNF814, KRTAP4-7, KNDC1, ATRX, USH2A, LILRB5, NOX3, MCF2L, POLDIP2, LRRC4C, RANBP2, ADGRF4, CTNNB1, PCDHB2, CYFIP2, ADAM23, TTN, C10orf71, LRP1B, SPEN, CELSR3, CDC7, CHD5, HTR1E, NTM, PCDHA12, DNAH3, MUC6, CSPP1, ZAN, KRTAP1-5, ITFG1, CFH, PTEN, STAT3, KMT2A, ITGB4, VPS13C, CADPS, C6, FAT3, FIP1L1, MECOM, DST, CDH23, LARP1, RP1, EPHB1, TRIO, DNAH9, TMEM132B, HMCN1, CPAP, TP53BP1, POLI, CDC25B, NCAN, UBA6, SAMD9L, SLC5A10, SGIP1, PKHD1L1, IGF2R, CACNA1B, EIF4G3, MYOF, SLC12A5, ANKRD36C, NDST4, DSCAM, CDH8, LRIG2, FREM1, A1CF, TCHH, RAI1, AR, SYNE2, POM121L12, NRXN3, SIPA1L3, ZFAT, CP, NAV3, PDE4DIP, TNXB, OR4C6, PTCHD4, PCDHB8, CPXM2, DNMT3B, SPATA18, CACNA1A, MGA, GCN1, MYH15, KIF2B, DOCK10, PLXND1, NETO1, DLC1, GRIA1, F5, ABTB3, COL14A1, MYH13, TG, IFT122, ABCA1, ANKRD30A, KPRP, ITPR2, KCNT2, LRP4, SLIT3, XKR4, BMP7, EPPK1, GPR179, ITPKB, ZNF804B, CCDC178, ALPK2, KCNN2, EEF1B2, KIF25, BSN, ANKRD36, SPATA31A6, ITGA9, CCDC15, TLL1, ADGRL2, CDK12, RNF31, DAPK1, MAGEC1, TRIOBP, ADAM29, DNHD1, CSMD1, ZBBX, CMYA5, KALRN, RNF213, PHIP, ADGRV1, MYH6, ANK1, FMN1, NOS2, COL18A1, ZNF99, ROBO2, PCDHB6, NYNRIN, ZC3H13, PREX2, TJP2, OTOF, PLEKHA6, NEURL4, CRACD, UBR4, NBAS, MYO9B, NXPE4, NIPBL, KHDC4, STAB2, NELL1, MACF1, SETD2, SMG1, ANK3, EFCAB6, ANKAR, SMG7, LAMA4, FAM135B, TUBA3C, SCN11A, ANKRD26, TNRC18, PPFIA2, RELN, CTNNAL1, GOLGB1, FLG, MUC5B, GRM3, JCAD, GRIN2B, POTEM, DCHS1, EML5, ATP13A5, LCT, RYR3, GSN, NEB, CHD1, HTT, TNS1, CASZ1, MED12L, PCDHA5, SCN5A, NOD1, DNAJC13, SCN10A, FHOD3, SPOP, COL5A1, DGKB, MYO18B, ARHGEF2, PCDHB12, PKD1, ZNF799, ZNF827, RB1, MXRA5, MKI67, MSH3, MTCL1, WDR49, CNOT12, LRRC66, VWF, CNTNAP5, DNAH11, RYR2, TMTC4, TPTE2, CUL3, BLTP1, NID2, PKHD1, IRAK3, TP53BP2, ZFPM2, ARID2, MAP1A, MYH9, ALMS1, CNOT3, RP1L1, SRCAP, TBX3, SZT2, LINGO2, MYH4, ZNF462, SHANK2, LRBA, PCDH9, SIGLEC1, KDM3B, PKD1L1, FILIP1, FGA, MET, RGPD3, SMARCA1, KIF1A, XYLT1, ATP2A1, ITGA2B, PCDHA3, PCDHAC1, PPARGC1A, TLN2, ZNF521, PLCB4, CELSR2, ROBO3, SACK1H, GIGYF2, LYST, SIPA1L2, EP400, DOCK3, MUC7, SHROOM4, CHD4, PATJ, ACTL7B, SPTB, TEX14, MED15, AHNAK2, WDR17, MYO1H, PRKDC, DDX23, DNAH17, CNTNAP1, HCRTR2, COL6A5, GBF1, PCDHA1, CSPG4, WDR33, ITSN1, SLC6A5, LAMA3, RNF43, CFAP65, PLA2G4A, LRP1, LTBP3, ANKRD11, CDH11, CELSR1, BRAF, CHD6, LMOD2, ADAMTS20, ZNFX1, TOGARAM2, SALL1, ZFHX4, PCDHB4, MYO6, SLIT2, ADGRE2, POTEC, INO80, DHX30, NTRK1, SI, ATM, GRIP1, DYNC1H1, ZNF831, RPTN, ZDBF2, ADGRB1, LAMA2, GPR158, HSPA8, PCNT, MYO9A, KIAA1549L, HIVEP2, VPS13D, PRAMEF11, MT-ND1, ROBO4, KANSL1, PCLO, TPTE, FNBP4, RYR1, CROCC, LMTK2, ZMIZ1, SLX4, FBXO38, TMPRSS2, TRPM4, VRTN, PPP1R3A, ABCC11, MCC, HSPG2, ADGRG4, TGM6, TNN, NUMA1, KIF13A, MYO15A, ZFHX3, APBB1, MDGA2, SACK1B, ROS1, OR10J1, ASXL2, ABCA13, FRAS1, KIF16B, MED13, CLASP2, LAMA1, DNAH8, PRG4, KMT2E, CUBN, SLCO3A1, ARFGAP3, BMP2K, CELF1, SYNE1, DNAH7, PLCH1, FCGBP, NCOR1, IDH1, NDST2, OTOGL, CTNNA2, SORCS1, ZNF536, SCN8A, BRPF1, COL6A3, DNAH2, MLH3, KCNB1, TENM2, CCDC180, KIRREL1, GABRE, PCDHB7, OR4D5, MUC4, ZNF423, CACNA1G, PAPLN, CSMD2, PLXNA4, VPS13B, PIKFYVE, PEAK1, ZNF91, NOS1, TACC2, CACNA1S, ZNF208, RBFOX1, TIAM2, GRIN2A, MICAL3, NRAP, XIRP1, UNC5D, LTBP1, RTL1, BCLAF1, MYO3A, FNDC1, RGPD8, FBN2, HELB, DCC, NBPF1, LRP2, GTF3C1, PDZRN3, ATP6V1C2, PCDHGA8, SPEG, KRTAP4-8, ATOSA, SMC2, LRRK2, ZNF679, OR4P4, AHNAK, CDKN1B, PPFIA3, FOXA1, BRCA2, SDK1, KCNB2, HERC1, FILIP1L, AFF3, CCT8L2, TPR, PCSK2, USP9X, SKIDA1, TRPM2, ARID1B, L1CAM, PCDHB14, CHEK2, BRWD1, CNOT1, GAK, CHD3, RALGAPA2, ASH1L, GRID2, TTBK2, NUDT11, SPTA1, ATP10B, ZNF845, SRSF4, ZNF780A, DOCK2, DNAH1, DMD, MYH8, SBNO1, TSHZ3, POLR2A, COL11A1, EHHADH, GLI1, TIMELESS, FAM47A, UFL1, HERC2, OR4A16, ERICH3, XIRP2, PIEZO2, OBSCN, AADACL4, LAMB1, TRPM6, GOLGA4, FAT4, MYOM1, SHANK1, EPB41L3, LRRK1, SACS, ITPRID1, COL7A1, MUC2, HUWE1, ANK2, CTTNBP2, CDK5RAP2, NWD1, CPS1, GRM1, WNK1, OSBPL10, ASTN2, FLRT2, HFM1, VILL, COL27A1, HRNR, COL22A1, COL11A2, KSR2, NLRP3, USP31, TNFRSF21, MYH11, FMN2, DLGAP1, FSIP2, CREBBP, CD209, HCN1, ZSCAN10, EP300, HCN4, OR5L2, KMT2C, DPY19L2, ADAMTSL1, OTUD4, COIL, TRPS1, SULF1, ZNF658, MT-ND4, PLEC, BAZ2B, MYCBP2, NBPF10, IGDCC3, FBN1, KRTAP4-6, DBH, SCN7A, NOTCH2, TP53, PRB2, PLCE1, COL12A1, TAF1L, KMT2D, FREM2, GAS2L2, CDKL2, ITGB6, MYH10, PAPPA2, TIE1, ABCA4, POU4F2, TNNI3K, MT-ND5, MYH14, TSC2, PACS1, TMEM132D, JAG2, ZMYM3, ANOS1, KRTAP4-9, ROR2, NCOR2, KCNU1, MCM3AP, LTBP2, DSP, MDN1, MYH7, OR10G8, SPTBN2, NPIPA5, UTRN, ZNF292, PCDH17, DCAF4L2, COL5A2, HECTD4, DTX1, PLCH2, ATP2B2, PCDHGA2, UNC13C, PDZD2, MRC2, PIWIL1, SSH2, PCDHA13, CLCNKB, INSRR, TDRD6, PCDH15, ROBO1, RSPH6A, SCN4A, NAV2, CDH12, COL5A3, ABCB1, TRANK1, PTPRD, ATP8B4, FBN3, MAP3K9, TBXA2R, DBR1, LAMC1, SPTBN4, KIF21B, DNAH5, B4GALNT1, KCNA4, SBF1, TRPM1, UNC79, AMZ1, ADCY8, BIRC6, MT-CO1, VCAN, AKAP9, FLG2, DCHS2, ADGRB3, SNTG1, ARID1A, FAT1, ARPP21, IFI16, KCNV1, ACACA, GLI2, BCORL1, ITPRIP, PRICKLE2, TCF20, DNAH10, LTN1, SIPA1L1, PCDH10, ACAN, ZNF878, FAM47C, ZMYND8, HS6ST1, TMEM200C, DOCK7, RAG1, SIRPA, PCDHA10, PTH2, KDM6A, SOBP, SCN1A, ANKRD17, FRG1, NALCN, DGKI, UTP20, C3, MAP2, OR10Z1, PCDHA8, MED12, OTOP1, PYHIN1, FAT2, HYDIN, PLXNB1, IL6ST, SLITRK5, SLC8A1, EDIL3, UNC5B, ZNF568, ARHGAP32, SDK2, HLA-A, LMNA, ISLR2, CNTN6, EMILIN2, LRRIQ3, BRD10, MYO10, UACA, TCERG1, KRT25, PARG, SPTBN1, CHD2, CAMTA1, APOB, AKAP12, KRTAP4-11, ZC3HAV1, GRIK3, APC, TRRAP, CUL9, AHDC1, PRPF8, MUC16, TNC, ZNF638, NCKAP1L, RUNX1T1, PCDH18, FLNC, PIK3CG, EEF2K, GABRB1, PIK3CA, CDH4, DLEC1, CSMD3, KCNT1, GUCY2C, POLQ, PTPRC, DSCAML1, NF1, DIDO1, SPHKAP, FEM1A, EYS, SVEP1, NLRC5, NID1, ASPM, CACNA1E, FAM47B, ASTN1, CDC27, LY9, ADGRL3, NLRP4

Column: 41467_2021_26840_MOESM5_ESM.xlsx-List_PCR_Primer-Gene_Symbol
Caption: obtained from PrimerBank (http://pga.mgh.harvard.edu/primerbank/index.html). The list of the primer is reported in Supplementary Data **3**  Supplementary Data 3
Genes (6): MRC1, IL13, CD80, CSF1, ACTB, IL4
